Paper: PMC5986551
Source: Rummagene, which extracts columns of genes from supplementary tables. Genes are given as human symbols even where the study used another organism, and not in the table's order.

Column: main.nxml--A
Caption: 13102 genes detected (Supplementary info S3). Those genes which were found to be upregulated (**Table 1**)  Genes differentially expressedsymbolCXCL8CXCL1CSF2TNFAIP3GPX3BIRC3KCCAT211RNF144BIL1BCCL2SLC43A2CSF3SERPINB2PPLCLDN1IL20RBSTON1AKNADNAH10C6orf223PAPPA2SPRR2DANKRD22KCNT2INHBECDR1CBSMLXIPLPCDH1
Genes (26): IL1B, PPL, BIRC3, SPRR2D, AKNA, GPX3, KCNT2, CLDN1, CXCL1, DNAH10, IL20RB, CBS, RNF144B, ANKRD22, MLXIPL, CSF2, CXCL8, PAPPA2, PCDH1, TNFAIP3, CSF3, STON1, CCL2, INHBE, SERPINB2, SLC43A2

Column: mmc2.xlsx-Sheet1-Unnamed_1
Caption: Supplementary material
Genes (132): SEC23A, WDR18, KTN1, HSPA5, HSPA6, CCT7, PRPF8, ARPC5, SMC4, HNRNPU, RAB35, RPL34, CALU, CTNNA1, VEGFA, ELP1, NAGLU, ELP2, LOXL2, ADAMTS1, HNRNPH1, PSAP, RPL10A, RPL18A, PCCB, HNRNPA3, GRN, RPL36AL, LDHB, TIMP3, STC1, THBS1, SF3A3, IST1, EIF3A, ACO2, PRDX4, CAPRIN1, CCT4, RSU1, MDH1, EZR, TBCD, EIF3L, CCT2, CPA4, ARL6IP5, RPL7, ATP6V1B2, ICAM5, SYNCRIP, SNRNP200, CCT3, PELP1, TFPI, COPB2, AIMP1, CCT6A, SNRPD2, RPL10, LOX, CHMP4B, CCT8, CTSD, GANAB, TCP1, CCT5, EPRS1, ANXA1, LAMB2, TPP1, GEMIN4, SLC2A1, UGGT1, P4HA2, CSNK2A1, HSPD1, SMARCC2, SMARCE1, RPL8, COLGALT1, GAPDH, H4C1, RPL13A, GNS, RPL19, HNRNPA0, CLTC, DNAJA1, PLBD2, RPL15, STC2, COL6A1, ACACA, ATP6V1E1, RPL7A, TKT, H3-7, MVP, IARS1, XRCC6, RPL36, CDC42, RPL21, SRSF4, CTSB, VCP, EIF3K, ACLY, PDIA3, HNRNPC, GLUD1, PRKCSH, LMAN1, CORO1C, HNRNPL, RPL12, ANGPTL4, AGRN, SH3GL1, RPL27A, PHF5A, RPL4, SNRPA, MAN2C1, RPL18, RPL6, DOCK7, HNRNPA1, IGFBP3, PLOD2, GPC1

Column: mmc3.xlsx-Interaction_data-Name
Caption: Supplementary material
Genes (75): CCT3, LDHB, CDC42, SMARCE1, KTN1, ACACA, IGFBP3, CCT4, HNRNPL, SYNCRIP, HNRNPU, DOCK7, RPL21, HNRNPA1, SLC2A1, AIMP1, HSPD1, IARS1, GEMIN4, TBCD, PLOD2, CCT8, HNRNPA0, TFPI, CCT2, ADAMTS1, SNRPD2, SNRPA, SH3GL1, THBS1, PDIA3, EZR, CAPRIN1, CCT5, PSAP, CSNK2A1, CTSB, RPL18A, RPL7, VEGFA, ELP1, SMARCC2, P4HA2, GPC1, XRCC6, TCP1, PCCB, HNRNPH1, SNRNP200, CLTC, GLUD1, HNRNPC, VCP, CHMP4B, TKT, EIF3L, ACLY, MDH1, EPRS1, CTSD, CTNNA1, EIF3A, CCT6A, ELP2, PRPF8, EIF3K, CCT7, ATP6V1E1, PRDX4, LOX, RPL36, PRKCSH, GAPDH, HSPA5, GANAB

Column: mmc3.xlsx-Pairs-Gene_1
Caption: Supplementary material
Genes (27): CCT3, HNRNPA1, PSAP, RPL18A, HSPD1, VEGFA, IARS1, CCT4, EIF3L, SLC2A1, CTSB, HNRNPC, EIF3K, ELP1, HNRNPH1, EPRS1, TCP1, XRCC6, CDC42, PRPF8, TFPI, GEMIN4, CTSD, SMARCC2, GANAB, CCT5, CSNK2A1

Column: mmc3.xlsx-Pairs-Gene_2
Caption: Supplementary material
Genes (42): HNRNPA0, CSNK2A1, IGFBP3, CCT6A, GPC1, SNRPD2, RPL36, HSPA5, HNRNPL, HSPD1, PRKCSH, EIF3K, ELP2, SYNCRIP, SMARCE1, EPRS1, HNRNPU, TBCD, KTN1, RPL21, PLOD2, ACACA, CTSD, CCT3, THBS1, CCT5, CCT2, CLTC, CCT8, PDIA3, CCT4, CCT7, DOCK7, HNRNPC, ATP6V1E1, ADAMTS1, XRCC6, SNRNP200, EIF3A, HNRNPH1, GAPDH, TCP1
